Paper: PMC4884353
Source: Rummagene, which extracts columns of genes from supplementary tables. Genes are given as human symbols even where the study used another organism, and not in the table's order.

Column: 12885_2016_2373_MOESM2_ESM.docx-0-Gene
Genes (19): NAT2 SLC22A1 SLC15A2 SLCO1B1 SLC22A2 CYP2C19 UGT2B7 DPYD UGT2B15 UGT1A1 CYP2C8 ABCC2 SLCO1B3 ABCG2 GSTP1 CYP2D6 CYP2C9 ABCB1 CYP3A5

Column: 12885_2016_2373_MOESM3_ESM.docx-0-Gene
Genes (28): ABCG2 CYP2A6 CYP2A13 ABCB1 SLCO2B1 CYP2B6 CYP1A1 SLC15A2 CYP2D6 CYP2C19 CYP2C8 SLC22A6 UGT1A1 TPMT SLC22A2 CYP2C9 DPYD CYP3A5 CYP2E1 NAT2 NAT1 SLC22A1 CYP1A2 GSTM1 GSTP1 ABCC2 CYP3A4 SLCO1B1
